Source: Rummagene, which extracts columns of genes from supplementary tables. Genes are given as human symbols even where the study used another organism, and not in the table's order.

Genes (5): IL6, CCL2, CRP, GDF15, TNFRSF1A
Column: 11357_2024_Article_1497.nxml-Table_2-Unnamed_0; 11357_2024_Article_1497.nxml-Table_3-Unnamed_0; 11357_2024_Article_1497.nxml-Table_4-Unnamed_0; 11357_2024_1497_MOESM1_ESM.docx-0-

Paper: PMC12181457
